Paper: PMC12360024
Source: Rummagene, which extracts columns of genes from supplementary tables. Genes are given as human symbols even where the study used another organism, and not in the table's order.

Column: br-23-04-02040.nxml-Table_I-Gene
Genes (9): AKT1 BRCA1 BRCA2 ERBB2 NTRK1 PALB2 PIK3CA PTEN TP53

Column: Supplementary_Data2.pdf-1-Unnamed_0
Genes (5): ERBB3 ESR1 MDM2 NTRK1 PIK3CA

Column: Supplementary_Data2.pdf-3-Unnamed_0
Genes (7): AKT1 BRCA1 BRCA2 ERBB2 NTRK1 PIK3CA PTEN
